Paper: PMC6420824
Source: Rummagene, which extracts columns of genes from supplementary tables. Genes are given as human symbols even where the study used another organism, and not in the table's order.

Column: NIHMS948564-supplement-Table_S2.xlsx-Hoja1-Gene_Name
Caption: of 750 immune-related genes that capture the great majority of known interferon response genes (**Table S2**)
Genes (784): CXCL12, SYCP1, HDAC3, TNFRSF13C, PDGFRB, MEFV, CTSH, TIRAP, CD36, BTK, ZNF346, ITGAE, RRAD, CD8B, CFD, ZKSCAN5, CD53, CDH5, PIK3CB, CD79A, CREB5, TPTE, UBC, IL17B, TNFSF12, TNFAIP3, ATG5, PYCARD, IGF2R, COL3A1, AIRE, BST1, FYN, IL4R, AMBP, CCR4, CD58, CCR7, IFITM2, CEACAM8, RUNX1, CXCR4, MAPK3, CD37, STAT5B, TBX21, SBNO2, MAP3K1, MR1, MICB, NLRC5, SERPING1, BAGE, MAVS, IL27, IL9, IFIH1, GZMK, NFKB2, CCL3L1, IL12B, PSMB7, ISG15, IFNG, FN1, CMKLR1, SPACA3, FPR2, YTHDF2, ARG2, CTCFL, IL13RA2, CD247, CSF1, LCP1, CCL16, PECAM1, CXCR1, BLK, CXCL16, MAGEC1, PPBP, CYBB, CCL20, SIGIRR, IL5RA, CASP8, CCL26, HLA-DRA, CTSG, TLR9, IDO1, CCL7, KLRG1, CCL15, FOXP3, IL7R, BID, MASP1, EP300, IFNA2, ATG10, CXCL8, ICOSLG, CD33, ATM, TLR2, JAK2, CD47, PIK3C2A, TNFRSF9, CD1E, CCL2, CCND3, PRG2, EGR2, TICAM1, IL6ST, IL2RG, CD164, TLK2, PLA2G1B, CSF2, IL33R, LTF, HLA-G, GTF3C1, LILRB2, SLC11A1, PIAS1, ATG7, IFI27, ITGAX, DNAJC14, TUBB, CD209, SELL, STAT3, MERTK, MAGEA12, TNFRSF1B, CTSW, LILRB1, IL12RB1, SDHA, IL22, TNFRSF10B, TNFSF15, PIK3CD, TNFSF14, LAMP1, CREBBP, CFP, BMI1, IKBKE, ANP32B, PTGS2, THY1, C1R, ANXA1, CTAG1B, GAGE1, NOS2, STAT2, JAK3, XCR1, ENTPD1, IFNGR1, CD160, ABCF1, CCL28, IGLL1, SSX1, CYLD, AXL, ALCAM, IL17RA, HLA-DOB, CR1, IFNA1, LBP, STAT6, ATG12, PDCD1LG2, MME, MAPK14, IFI16, ALAS1, PIK3C2B, IL6R, IRS1, TAL1, DEFB1, CXCL11, JAML, CLU, KLRC2, CD79B, PAX5, CCL3, MRPS5, PRPF38A, TLR3, IL22RA1, IL3RA, CD24, IL23A, IFITM1, CCL25, JAK1, FAS, CDH1, POLR1G, NUP107, USP39, ELK1, LAIR2, CLEC6A, TGFB2, DOCK9, ZNF143, CSF2RB, MS4A2, PIK3R1, DDX43, MAPK6, IFIT1, LILRA1, CCL5, CD34, MICA, TXNIP, IL12RB2, MAP2K4, TNFRSF11B, C8A, CD274, CCR5, S100A12, SPA17, CD207, CD99, FCGR1A, DUSP6, MARCO, IRF2, ST6GAL1, IL13RA1, CCL27, IFNGR2, CD8A, MAPK11, TLR6, IRF9, TNFRSF12A, INPP5D, ITGA4, TNFRSF8, CEACAM1, CXCL5, LRRN3, SF3A3, TNFRSF14, LAMP2, ITGB1, IL15RA, CCL17, RAC1, SLAMF1, TREM2, PSMD7, CD40LG, BCL6, C1QA, IL1R2, SMAD2, NFATC4, FCER2, ICAM4, BLNK, RORA, POU2F2, TNFRSF18, DUSP4, OSM, KIR3DL1, HLA-DQA1, HLA-E, FLT3LG, CXCL6, CD1D, CXCL14, IFNL1, SLAMF6, IL4, ATG16L1, PPIA, TRAF2, FCER1G, C4B, CD276, AKT1, C7, NOTCH1, CDK1, CHUK, HRAS, BST2, HLA-DPA1, POLR2A, IL10, CNOT4, PRAME, TMUB2, IRAK1, TAP2, LAG3, C4BPA, MAF, PRKCD, IRAK4, IL22RA2, ITGA5, PPARG, HMGB1, FUT5, TAPBP, SERPINB2, CLEC4A, CD200, IRAK2, SELE, CCL11, ABL1, PDGFC, ITGB2, SPINK5, IL13, A2M, LTA, IFNL2, CCR3, LY96, SSX4, CLEC4C, IRF3, CD83, IL6, SH2D1B, CASP3, HAMP, MAP3K7, BIRC5, KIT, CHIT1, RORC, PIN1, SPN, BCL2L1, NEFL, THBD, FADD, C6, PSEN2, CLEC5A, COLEC12, CEACAM6, F13A1, TNFRSF1A, LTB, IL2RB, PSEN1, CXCL10, MCAM, IL5, TMEFF2, C8G, C3, ULBP2, ISG20, IFNAR2, DMBT1, C3AR1, PLAU, CD7, CD46, IL1A, PLA2G6, KLRD1, MST1R, ELANE, IL16, CNOT10, MSR1, COG7, GATA3, ATF1, CD9, CAMP, MS4A1, EIF2B4, C1QB, CCL22, BATF, CXCR6, CD1A, SIGLEC1, CD27, CD244, FCF1, SELPLG, TPSAB1, REL, HLA-DQB1, MUC1, PIK3CA, IL36R, CD48, IRF7, ENG, TRAF6, MTMR14, CXCL13, MYD88, CD2, TBP, PRF1, S100B, ATF2, GZMM, MAPK1, CCRL2, IFNAR1, TLR5, NOL7, JAM3, ITGA2, ITCH, IL25, HSD11B1, PVR, IL23R, CD38, CD19, VCAM1, BCL10, TLR8, CCL8, LYN, CCL13, MIF, CD6, S100A8, IL10RA, CTSS, DDX50, C1S, LILRA4, EDC3, TANK, PBK, SPANXB1, CCL1, MAGEA1, BAX, KLRC1, NFKB1, CD40, HLA-B, LILRA5, IL18RAP, NCR1, TNF, CMA1, TFRC, BTLA, ITGA1, HLA-DPB1, RPS6, FOS, ARG1, CYFIP2, CD4, TLR10, HCK, ITGA6, PASD1, MAPK8, FCGR2A, CXCR2, SMAD3, CD3D, TNFSF4, CCL21, LCK, CFI, CD63, TFE3, TNFRSF17, CD44, NFATC2, KLRF1, ILF3, ITGAM, NT5E, IRF8, TNFSF8, CTSL, IL2, CREB1, TRIM39, IFIT2, MAGEC2, APP, CRP, EPCAM, CD81, ABCB1, TBK1, HLA-DMB, DPP4, EGR1, NOD2, IKBKG, TNFRSF13B, IRF4, TFEB, SOCS2, CKLF, LTBR, CRKL, MEF2C, AGK, RAPGEF1, FCGR3A, ADORA2A, SYK, KIR3DL2, C9, CC2D1B, ERCC3, CD70, APOE, CX3CL1, PTEN, TP53, PTPRC, IL2RA, PTGDR2, CXCL3, C1QBP, TNFRSF4, ITGB3, S100A7, CXCL9, RELA, RUNX3, FEZ1, CTLA4, CSF3, TAB1, F2RL1, ITGA2B, GPATCH3, IL17A, MPPED1, CD28, CD96, CCL14, NFATC3, CD55, IFNA8, TCF7, CT45A1, TNFRSF11A, ITK, IL21, GNLY, VEGFA, IL19, CTAGE1, KLRK1, HLA-DRB3, ADA, AKT3, NCAM1, IL1R1, CEBPB, IL1RN, HLA-C, THBS1, ECSIT, RELB, IL15, IL17RB, MAGEA4, CD163, SAP130, CSF3R, CD3E, CCL4, SYT17, MAP4K2, CXCR5, CARD11, CFB, C5, IFI35, CD3G, HLA-A, MAPKAPK2, ZC3H14, SEMG1, IFNA17, IRGM, TGFB1, LCN2, TIGIT, LIF, CASP10, CRK, NUBP1, USP9Y, CCR6, CXCL1, GZMA, LY86, CCR2, IL1RAPL2, GPI, AICDA, AMMECR1L, C8B, MX1, CD68, POU2AF1, PSMB8, IL32, G6PD, ICAM2, RIGI, IL11, LY9, REPS1, MNX1, CD86, IRF1, CCL18, IL34, CXCR3, FOXJ1, IL18R1, NCF4, IL1RAP, FLT3, TLR1, STAT5A, CD5, CLEC7A, IFNA7, GZMH, IL26, IL11RA, IFNB1, CCL24, NFKBIA, PSMB10, IL1B, GZMB, MBL2, SOCS1, TNFSF18, VEGFC, IL7, IKBKB, LRP1, CD80, CD59, NRP1, PRM1, IL21R, LILRB3, SPP1, PSMB9, TLR4, ICAM1, CD180, CCR9, CR2, TAP1, SMPD3, TTK, PMCH, HAVCR2, EBI3, EWSR1, CX3CR1, CD1C, TNFRSF10C, KLRB1, EOMES, ITGAL, SH2D1A, CD14, C2, MAP3K5, STAT4, CD1B, NLRP3, TLR7, CSF1R, HLA-DRB4, FUT7, ZNF205, SLAMF7, CCL23, KIR3DL3, MFGE8, IL24, TARP, TNFSF10, PRKCE, SH2B2, PIK3CG, MASP2, MAP2K2, ICOS, CARD9, ETS1, CDKN1A, TNFSF11, MAP2K1, IGF1R, IL17F, SPO11, LAMP3, CCL19, NFATC1, ROPN1, FCGR2B, TXK, IL18, TOLLIP, RAG1, PDCD1, IL12A, MAGEB2, IL3, ZAP70, CASP1, HLA-DMA, ITGB4, DHX16, SAA1, F12, PLAUR, IRF5, TNFSF13B, CD22, TNFSF13, STAT1, TYK2, ICAM3, CD74, NOD1, FCER1A, XCL2, MRC1, GUSB, TICAM2, BCL2, TRAF3, OAS3, PIK3C2G, CCR1, MAGEA3, CXCL2, PNMA1, CD84, LGALS3, TREM1, RIPK2, HPRT1, LTK

Column: NIHMS948564-supplement-Figures_S1-S7_TableS1_S3_S4.pdf-4-CD2
Caption: of interferon receptor type II was higher than that of interferon receptor type I (**Figure S1**)
Genes (8): CCR7, CD3G, CD3E, CD3D, CD8B, CD28, CD8A, CD4

Column: NIHMS948564-supplement-Figures_S1-S7_TableS1_S3_S4.pdf-4-CD5
Caption: of interferon receptor type II was higher than that of interferon receptor type I (**Figure S1**)
Genes (7): PTPRC, SDC1, CD79A, CD19, CD79B, MS4A1, CD22

Column: NIHMS948564-supplement-Figures_S1-S7_TableS1_S3_S4.pdf-4-NCAM1
Caption: of interferon receptor type II was higher than that of interferon receptor type I (**Figure S1**)
Genes (8): KIR2DS4, KIR3DL2, KLRB1, KLRC2, KLRC1, KLRK1, KIR3DL1, KIR2DL4

Column: NIHMS948564-supplement-Figures_S1-S7_TableS1_S3_S4.pdf-4-CEACAM1
Caption: of interferon receptor type II was higher than that of interferon receptor type I (**Figure S1**)
Genes (8): CEACAM8, FCGR2B, CEACAM3, CSF3R, CEACAM5, FCGR3B, FCGR3A, CEACAM6

Column: NIHMS948564-supplement-Figures_S1-S7_TableS1_S3_S4.pdf-4-CCR1
Caption: of interferon receptor type II was higher than that of interferon receptor type I (**Figure S1**)
Genes (6): CD44, LAIR1, PTGDR2, SIGLEC8, CD69, CCR3
